Paper: PMC6582141
Source: Rummagene, which extracts columns of genes from supplementary tables. Genes are given as human symbols even where the study used another organism, and not in the table's order.

Column: 41392_2019_50_MOESM1_ESM.docx-1-THE_HLA_CLUSTER_CELL_SURFACE_MOLECULES
Caption: derived from all 76 patients. This examination was based on flow cytometric analysis of **1**  Supplementary information Effects of insulin and pathway inhibitors on PI3K-AKT-mTOR phosphorylation profile in acute myeloid leukemia cells -
Genes (40): KLF9, HLA-DMB, ITPR3, GYPC, MPO, EPB42, ID2, LAMC1, DEFA4, SERPINE2, HP, S100A12, DEFA3, CD74, MMP9, HLA-DRB3, BCL6, ALAS2, DEFA1B, MT1E, HLA-DQA1, ICA1, HBQ1, HLA-DRB1, HLA-DMA, CD36, KIT, HBD, CXCR4, FOXC1, ARAP3, SELL, HBA1, IRS2, LAMA5, HLA-DPA1, DEFA1, CA1, MT1A, DDIT4
